Paper: PMC5035570
Gene lists read by software from the paper's tables and supplementary files (Rummagene). Names were converted to human gene symbols, whatever the organism studied; row order is not kept.

Column: v1.xml-Table_1-Causes_testing
Genes (16): CHMP1A, BRF1, LAMA1, OPHN1, GPSM2, PCLO, CASK, CCDC22, CHD7, WNT1, CLP1, ERCC6, RARS2, VLDLR, AMPD2, PTF1A
